Source: Rummagene, which extracts columns of genes from supplementary tables. Genes are given as human symbols even where the study used another organism, and not in the table's order.

Genes (12): ADCY5 CCND2 CDKAL1 CDKN2B CMIP ESR1 GCKR MAP3K15 MTNR1B NEDD1 PCSK1 TCF7L2
Column: 41588_2023_Article_1607.nxml-Table_1-Nearest_genes; 41588_2023_1607_MOESM2_ESM.xlsx-sT1_GDM_top_hits-Unnamed_7; 41588_2023_1607_MOESM2_ESM.xlsx-sT3_GWAS_replication-Unnamed_5; 41588_2023_1607_MOESM2_ESM.xlsx-sT26_Comparison_of_T2D_effect_s-Unnamed_2

Genes (9): ADCY5 CCND2 CDKAL1 CMIP ESR1 GCKR MAP3K15 MTNR1B TCF7L2
Column: 41588_2023_1607_MOESM2_ESM.xlsx-sT1_GDM_top_hits-Unnamed_14

Genes (78): ABCA1 ABCG1 ABHD1 ADCY5 ANKRD49 ATRAID BABAM2 BKGD CAD CAST CCND2 CD14 CDKAL1 CEP295 CGREF1 CMIP CREB5 CWC15 DEUP1 EFHD2 EIF2B4 ELL2 ERAP2 FAT3 FNDC4 FXN G6PC2 GCKR GLRX GPN1 GPR150 GPR83 GTF3C2 HEPHL1 IFNA10 IFNA14 IFNA2 IFNE IFT172 KHK KLF11 KRTCAP3 LILRB4 LIX1 LNPEP MBOAT1 MCTP1 MED17 MRE11 MRPL33 MYLIP MYLK NRBP1 PANX1 PCSK1 PLD3 PLXNA1 PPM1G RBKS RIOK2 SEC22A SLC36A4 SLC4A1AP SLC5A6 SMCO4 SNX17 SPATA31H1 SREBF1 STARD10 SUPT7L TAF1D TCF7L2 TNFSF13B TPI1 TRIM54 VSTM5 ZNF512 ZNF513
Column: 41588_2023_1607_MOESM2_ESM.xlsx-sT6_SNP2Gene_eQTL-Unnamed_3; 41588_2023_1607_MOESM2_ESM.xlsx-sT6_SNP2Gene_eQTL-Unnamed_4

Genes (27): ADCY5 ARAP1 ATP5F1E CAMK1D CCND2 CDKAL1 CDKN1C CDKN2B CMIP DUSP9 ESR1 FTO GCKR GPSM1 HNF1A HNF4A IGF2BP2 IRS1 MAP3K15 MTNR1B NEDD1 NEUROG3 PCSK1 PPARG SLC30A8 TCF7L2 UBE2E2
Column: 41588_2023_1607_MOESM2_ESM.xlsx-sT11_metQTL_annot-Unnamed_3

Genes (96): ABCB11 ABLIM1 ADCY5 ALK AMOTL1 B3GALT1 BKGD CAD CAST CDKAL1 CDKN2B CEP295 CERS6 CHORDC1 CRACR2A DEUP1 DHRS9 DYRK4 ELAVL2 ELL2 ENDOD1 ERAP1 ERAP2 ESR1 FAT3 FOSL2 G6PC2 GAN GCKR GLRX GPR150 GPR83 GTF3C2 HABP2 HACD2 HDGFL1 HEPHL1 HSBP1 IFNA14 IFNA5 IFNE IFNW1 IYD IZUMO1R KDM4E KHK LIX1 LRP2 MAPRE3 MBTPS1 MPV17 MRPL33 MTMR2 MTNR1B MXI1 MYCT1 NOSTRIN NRBP1 OSGIN1 OST4 PARP11 PCSK1 PDCD4 PLB1 PLCG2 PPP1CB PREB PRL PRMT8 RFESD RGMB RHOBTB3 RIOK2 SCN7A SCN9A SEMA5B SESN3 SLC36A4 SMC3 SMCO4 SMNDC1 SOX4 SPATA9 SPC25 SPDYA SYNE1 TCF7L2 TECTB TIGAR TMEM214 TRMT61B TSPAN9 TTC21B VIP XIRP2 ZNF512
Column: 41588_2023_1607_MOESM2_ESM.xlsx-sT12_SNP2Gene_Chromatin_Interac-Unnamed_9

Genes (26): ADCY5 CCND2 CDKAL1 CRY2 ESR1 FBRSL1 FCHSD2 FOXA2 FTO GCK GCKR GLIS3 HHEX IGF2BP2 JAZF1 KCNQ1 MAP3K15 MTNR1B NFATC2 P2RX4 PAPOLG PCSK1 RFX6 SLC30A8 TCF7L2 TENT5C
Column: 41588_2023_1607_MOESM2_ESM.xlsx-sT17_Annotated_lead_variants_an-Unnamed_7

Genes (26): ADCY5 CCND2 CDKAL1 CRY2 ESR1 FBRSL1 FCHSD2 FTO GCK GCKR GLIS3 HHEX IGF2BP2 JAZF1 KCNQ1 MAP3K15 MTNR1B NFATC2 P2RX4 PAPOLG PCSK1 RFX6 SLC30A8 SPC25 TCF7L2 TENT5C
Column: 41588_2023_1607_MOESM2_ESM.xlsx-sT17_Annotated_lead_variants_an-Unnamed_13

Genes (26): ADCY5 ARAP1 ATP5F1E CAMK1D CCND2 CDKAL1 CDKN1C CDKN2B CMIP DUSP9 ESR1 FTO GCKR GPSM1 HNF4A IGF2BP2 IRS1 MAP3K15 MTNR1B NEDD1 NEUROG3 PCSK1 PPARG SLC30A8 TCF7L2 UBE2E2
Column: 41588_2023_1607_MOESM2_ESM.xlsx-sT27_Shared_variants_analysis_G-Unnamed_4

Genes (22): ADCY5 ARAP1 ATP5F1E CAMK1D CCND2 CDKAL1 CDKN1C CDKN2B CMIP ESR1 FTO GCKR GPSM1 IGF2BP2 IRS1 MTNR1B NEDD1 NEUROG3 PCSK1 PPARG SLC30A8 TCF7L2
Column: 41588_2023_1607_MOESM2_ESM.xlsx-sT28_Shared_variants_by_sex-Unnamed_4

Genes (52): ABO ADCY5 APOE ARAP1 ATP5F1E CCND2 CDC123 CDKAL1 COBLL1 CRY2 CTRB2 DUSP9 ESR1 FAM185A FBRSL1 FCHSD2 FOXA2 FOXR2 FTO GCK GCKR GLIS3 GNPDA2 HHEX HMGA2 HNF1A HNF4A IGF2BP2 IRS1 JAZF1 KCNJ11 KCNQ1 MAP3K15 MTNR1B NEUROG3 NFATC2 NKX6-3 P2RX4 PAPOLG PCSK1 PPARG RFX6 RREB1 SLC30A8 SPIN4 SUGP1 TCF7L2 TENT5C THADA UBE2E2 WFS1 ZZEF1
Column: 41588_2023_1607_MOESM2_ESM.xlsx-sT30_Shared_variants_analysis_o-Unnamed_4

Paper: PMC10937370
